Paper: PMC12495168
Source: Rummagene, which extracts columns of genes from supplementary tables. Genes are given as human symbols even where the study used another organism, and not in the table's order.

Column: BLOODA_ADV-2023-010571-mmc1.pdf-0-Unnamed_0
Genes (9): ANXA1 BMP10 DAB2 GJA1 LRRC3B NTRK3 PCDH10 SPRY2 TCF4

Column: BLOODA_ADV-2023-010571-mmc1.pdf-0-Unnamed_1
Genes (9): APAF1 COP1 EFNA5 IGFBP7 LRIG3 OPCML PRDM5 RBMS3 TCF7L2

Column: BLOODA_ADV-2023-010571-mmc1.pdf-0-Unnamed_2
Genes (9): CSMD1 EPHA3 ING1 KLF5 LRP1B PROX1 PTPRT SLC5A8 UVRAG

Column: BLOODA_ADV-2023-010571-mmc1.pdf-0-Unnamed_3
Genes (9): CASP5 EXT1 GKN2 IKZF2 MARCKS NDST4 PTPN12 VPS53 ZIC1

Column: BLOODA_ADV-2023-010571-mmc1.pdf-0-Unnamed_4
Genes (9): CACNA2D3 CDH11 DUSP26 FAT1 KLF4 MCC PTPRD SGMS1 ZHX2
